Paper: PMC9716469
Gene lists read by software from the paper's tables and supplementary files (Rummagene). Names were converted to human gene symbols, whatever the organism studied; row order is not kept.

Column: DataSheet_1.pdf-0-Antibody
Caption: a panel of metal-chylated surface antibodies targeting markers of major immune cell lineages ( **Supplementary Table 1**)  Click here for additional data file
Genes (21): CD38, MRC1, CD163, CXCR5, CCR4, IL3RA, IL7R, CD4, ENPP3, CEACAM8, CD14, PTPRC, NCR1, CCR7, NCAM1, FCGR1A, CD24, CD27, ITGAE, CD19, FUT4

Column: DataSheet_1.pdf-1-Antibody
Caption: a panel of metal-chylated surface antibodies targeting markers of major immune cell lineages ( **Supplementary Table 1**)  Click here for additional data file
Genes (20): CD24, CD27, IL23A, CD4, CD19, IL7R, FUT4, IL3RA, CCR7, MRC1, CEACAM8, CD274, IL10, NCR1, IL22, CD14, PTPRC, CD163, ITGAE, IL6
